Gene lists read by software from the paper's tables and supplementary files (Rummagene). Names were converted to human gene symbols, whatever the organism studied; row order is not kept.

Genes (8): A4GALT ALDOB CS GAPDH PDHA1 PFKFB1 PFKFB3 PITX2
Column: main.nxml--Abbreviation

Paper: PMC7554655
